Paper: PMC12744567
Gene lists read by software from the paper's tables and supplementary files (Rummagene). Names were converted to human gene symbols, whatever the organism studied; row order is not kept.

Column: PD-46-3-s001.docx-0-Gene
Genes (5): CELSR1, EPHB4, FLT4, FOXC2, PIEZO1
